Source: Rummagene, which extracts columns of genes from supplementary tables. Genes are given as human symbols even where the study used another organism, and not in the table's order.

Genes (11): NUP54, ACTB, ANAPC13, MKRN1, AK4, MRPL51, TMEM230, ACLY, PGAM1, CYB5B, SOD1
Column: 12935_2024_3550_MOESM9_ESM.docx-0-Table_S1_SYBR_Green_and_LNA_primer_sequences_used_in_current_study_1

Genes (198): SAR1A, LNPK, SOHLH2, NFIA, TXNDC16, SOD1, FURIN, POMK, GATC, PTPN1, SCPEP1, PXYLP1, DCLK1, TGFBR3, ACER2, GXYLT1, NOMO1, LAPTM4A, KCTD18, AK4, USP18, CITED2, MAN2A1, SLC30A6, PSG9, MYCBP, NOMO3, TIAM1, NR1D1, CRTAM, LTF, MMP15, REEP1, TAF9B, SMARCD3, TAGLN, RACGAP1, SFXN1, SLC39A6, TCEA1, CRK, TDG, FITM2, GNG12, CCDC141, NGF, BATF2, TRIAP1, CERK, EFHC2, MDM2, ANXA1, SEMA7A, TMEM59, SPA17, DCP2, PALS1, ABCC9, TMA7, MKRN1, PPIP5K2, NCF1, MTMR1, ACLY, GPD2, NTN4, MESD, SDC1, SLC36A1, SLC9A6, ERLIN2, ATP13A3, NFAT5, ARHGEF26, GABPA, TMPPE, CADM4, BAHCC1, ELOA, RC3H2, MAP2K6, ARPC5, TMED8, CD83, CPED1, TAS2R19, SLC45A4, PIP4K2A, ETNK1, SOCS2, MYOZ2, GSK3B, PRR5L, GEM, POU5F2, MRPL51, FANCC, LRRC8A, C1orf115, MET, HPRT1, BAG2, EFR3A, ARPIN, ABI3BP, PARP9, CD177, RNF150, TMED5, SLC25A43, LONRF1, MOB1A, FYB1, PDE7B, SEC61B, SYPL1, FAM171A1, THSD1, SYT1, PANK3, PPP1R15A, SLC30A7, ZSWIM4, BCO2, GXYLT2, CNOT6, IFNAR2, LIN52, BMAL1, FSTL1, FNDC3A, ITGBL1, SRPRA, PDCD6, OSGIN1, NECAP1, ANKEF1, NIPSNAP3A, ISOC1, ANG, SCARB2, DNER, FMR1, ESYT2, NDUFC1, ANAPC13, CD44, TMEM230, NRBF2, TWSG1, BANF1, ZNHIT6, RCAN1, TOMM40L, HINT3, TNFSF18, PGAM1, GRK5, CYP1A1, PTPMT1, BOD1, DTX3L, FBXO43, RAG1, PLA2G15, MAP3K7CL, C16orf46, TCAP, TMEM14B, ERLIN1, C5orf15, ATG12, KCNQ3, MCCC2, CFAP57, SUN3, PAX8, ABCC2, PLAU, THRB, LZTFL1, UBE2K, TMEM14C, YWHAH, KLF4, CETN3, SCEL, EDEM1, NCEH1, MDFIC, GNB4, STAT1, EDEM3, LIPA, CYB5B, DLGAP5, NUP54, GRIN2A
Column: 12935_2024_3550_MOESM10_ESM.xlsx-DEGs-Unnamed_1

Genes (189): TNFSF18, FMR1, ABI3BP, NFIA, RAG1, MDFIC, GRK5, SDC1, NUP54, TAS2R19, TMEM230, BANF1, ANXA1, DLGAP5, NOMO3, CADM4, TMED8, GEM, NECAP1, MET, NR1D1, MYOZ2, CYB5B, NCEH1, C1orf115, TXNDC16, SYPL1, SPA17, NTN4, SMARCD3, GNG12, ACLY, NGF, DCLK1, PIP4K2A, LTF, NIPSNAP3A, ANG, TCAP, ISOC1, SFXN1, POU5F2, KCNQ3, BMAL1, ATP13A3, DCP2, SCPEP1, SUN3, NFAT5, FSTL1, ACER2, MDM2, PALS1, SOD1, OSGIN1, UBE2K, CPED1, SEC61B, NCF1, SOHLH2, CD177, MMP15, MAN2A1, USP18, KLF4, FNDC3A, PAX8, LRRC8A, LAPTM4A, AK4, ELOA, ZNHIT6, EDEM3, MOB1A, FAM171A1, SOCS2, PPIP5K2, IFNAR2, MCCC2, NDUFC1, SLC30A6, TMED5, SLC9A6, GXYLT1, LNPK, RCAN1, LIPA, ESYT2, CRK, BOD1, C16orf46, SAR1A, SLC25A43, FANCC, BCO2, GRIN2A, GATC, SEMA7A, EFR3A, TMEM59, TWSG1, CRTAM, LONRF1, ETNK1, TCEA1, CYP1A1, RC3H2, TDG, SLC45A4, STAT1, GPD2, MSANTD3-TMEFF1, REEP1, ABCC9, C5orf15, CFAP57, KCTD18, SLC36A1, ARPC5, FURIN, MESD, PARP9, SCARB2, CNOT6, PTPN1, GNB4, THSD1, FITM2, EDEM1, BATF2, GXYLT2, LIN52, TAGLN, ATG12, TGFBR3, MTMR1, RACGAP1, BAG2, ANAPC13, CD83, TMEM14B, MYCBP, RNF150, EFHC2, PXYLP1, NOMO1, TMEM14C, TMPPE, TMA7, ANKEF1, MAP3K7CL, SCEL, PANK3, BAHCC1, CITED2, DTX3L, TRIAP1, ARPIN, SLC30A7, FBXO43, MRPL51, CD44, THRB, TOMM40L, ABCC2, YWHAH, TAF9B, POMK, PSG9, DNER, HINT3, CCDC141, FYB1, PDCD6, SLC39A6, PDE7B, GSK3B, LZTFL1, GABPA, ERLIN2, NRBF2, SYT1, CERK, ITGBL1, PLAU, TIAM1, PRR5L, MKRN1, ERLIN1
Column: 12935_2024_3550_MOESM10_ESM.xlsx-DEGs-Unnamed_4

Paper: PMC11562357
